Gene lists read by software from the paper's tables and supplementary files (Rummagene). Names were converted to human gene symbols, whatever the organism studied; row order is not kept.

Genes (14): SLC6A14 PC SLC1A1 RPS6KB1 SLC7A6 SLC38A2 SLC3A1 SLC7A9 FBXO32 FBP1 GAPDH SLC7A1 SLC6A19 IGF1
Column: main.nxml--Genes
Caption: synthesized commercially (Sangon Biotechnology, Shanghai, China). The detailed information of primer is provided in **Table 2**  Parameters of primer pairs for RT-PCRGAPDHIGF-IIGF-IRS6K14EBP1MAFbxMuRF1SLC1A1SLC6A19SLC3A1SLC7A9SLC7A1SLC6A14SLC7ALSLC7A6SLC38A2PCKcPCKmPCFBP1

Paper: PMC7772709
